Gene lists read by software from the paper's tables and supplementary files (Rummagene). Names were converted to human gene symbols, whatever the organism studied; row order is not kept.

Genes (9): DLG4, GRIA1, GRIA2, GRIA3, GRIK3, GRIK5, GRIN1, GRIN2A, GRIN2B
Column: fnmol-11-00279.nxml--Unnamed_0
Caption: the restricted localization of PROT to a subset of glutamatergic neurons (Renick et al., **1**)  Quantification of synaptic protein immunoreactivitiesGluN1GluN2AGluN2BPSD95GluA1GluA2GluA3CaMKIIαGluK3GluK5

Paper: PMC6110171
